Paper: PMC11875078
Gene lists read by software from the paper's tables and supplementary files (Rummagene). Names were converted to human gene symbols, whatever the organism studied; row order is not kept.

Column: v1.xml-Table_1-NLRC5_vs
Genes (31): TAP1 HLA-G CD8A MX1 MICB CXCL10 HLA-C NLRP3 HLA-F CD14 MYD88 HLA-A HLA-E CD40LG TLR7 LYZ TLR8 CD4 TLR3 CD80 IRF7 IFNG STAT1 CASP1 PSMB9 RIGI IL10 HLA-B CD86 B2M CCL5
